Paper: PMC12816581
Gene lists read by software from the paper's tables and supplementary files (Rummagene). Names were converted to human gene symbols, whatever the organism studied; row order is not kept.

Column: 41467_2025_67403_MOESM1_ESM.pdf-6-Protein_name
Genes (5): HDAC6, WDR5, LRRK2, GID4, DCAF1

Column: 41467_2025_67403_MOESM1_ESM.pdf-7-WDR91
Genes (6): WDR91, GID4, WDR5, LRRK2, DCAF1, HDAC6

Column: 41467_2025_67403_MOESM1_ESM.pdf-8-GID4
Genes (7): WDR5, USP21, LRRK2, WDR91, DCAF1, HDAC6, GID4

Column: 41467_2025_67403_MOESM1_ESM.pdf-13-DDB1
Genes (5): DDX1, DDB1, HAT1, HTT, FBXW7

Column: 41467_2025_67403_MOESM4_ESM.xlsx-Fig_2a-Protein_name
Genes (16): SKP1, MSH6, RFWD3, HTT, FBXW7, DDB1, SEC31A, DDX1, WDR91, WDR55, PIAS1, TLE4, DCAF7, YTHDC1, HAT1, YTHDF2

Column: 41467_2025_67403_MOESM4_ESM.xlsx-Fig_2c-Confidence_level
Genes (16): MSH6, SPSB2, DCAF7, HTT, FBXW7, HAT1, TRIM24, DDX1, SEC31A, WDR55, DDB1, WDR91, YTHDC1, YTHDF2, SKP1, DCAF1
